Paper: PMC13626919
Gene lists read by software from the paper's tables and supplementary files (Rummagene). Names were converted to human gene symbols, whatever the organism studied; row order is not kept.

Column: mmc2.xlsx-Fig_3D_DE_Gene_List-SYMBOL
Genes (66): ACSM5, ACSS2, AMMECR1, AP1S2, ARSD, BACE1, BACE2, BEAN1, BIRC7, CAPN3, CDK16, CFD, CLMP, CLSTN1, COLGALT2, CTPS2, CYBB, DDX3Y, DIAPH2, EIF1AX, EIF1AY, EIF2S3, EPB41L2, F8A1, FKBP15, KDM5C, KDM5D, KDM6A, KLHL15, LAMB2, MEGF6, MFHAS1, MVB12B, NENF, PLD4, PNMA8B, POLA1, PRDX4, PRKX, PUDP, RAB9A, RBBP7, RBP1, REPS2, RGCC, ROR2, RPS4Y1, SERINC2, SH3BP5, SIRPB2, SLC25A23, STAG2, SYAP1, TBC1D1, TM4SF19, TMEM164, TMSB4X, TNNI2, TXLNG, UBA1, USP9Y, UTY, VSIG4, ZFX, ZFY, ZRSR2

Column: mmc2.xlsx-Fig_3D_Genes_on_XY_Chromosomes-SYMBOL
Genes (36): AMMECR1, AP1S2, ARSD, CDK16, CTPS2, CYBB, DDX3Y, DIAPH2, EIF1AX, EIF1AY, EIF2S3, F8A1, KDM5C, KDM5D, KDM6A, KLHL15, POLA1, PRDX4, PRKX, PUDP, RAB9A, RBBP7, REPS2, RPS4Y1, STAG2, SYAP1, TMEM164, TMSB4X, TXLNG, UBA1, USP9Y, UTY, VSIG4, ZFX, ZFY, ZRSR2

Column: mmc2.xlsx-Fig_5A_DE_Gene_List-SYMBOL
Genes (985): AARSD1, ABCB8, ABCC6, ABCD4, ABHD12, ABHD13, ABHD15, ABLIM3, ACAD8, ACADS, ACAP3, ACBD3, ACOX3, ACSS2, ACTR6, ACTR8, ACYP2, ADAM10, ADAMTSL4, ADARB1, ADCK1, ADCY10, ADGRE3, ADIPOR1, ADK, ADORA1, ADPRS, AGAP4, AKIP1, ALDH18A1, ALKAL2, ALOX5AP, AMMECR1L, ANKAR, ANKMY2, ANKRD40, ANP32A, ANXA4, AP1AR, AP3S1, AP4E1, APBB2, APEX1, APH1B, APMAP, APP, APPL1, AQR, ARAP3, ARFGAP1, ARFGEF1, ARHGAP18, ARHGAP26, ARHGAP8, ARID2, ARID5B, ARLN, ARMC10, ARMH4, ATAD1, ATG9B, ATL2, ATP1B3, ATP2A3, ATP5ME, ATP5MK, ATP6V1G1, ATXN3, AURKC, AXIN1, B3GNT5, B3GNT8, B4GALT4, BACH1, BAG3, BAHCC1, BAZ2A, BAZ2B, BEAN1, BET1L, BICDL1, BIRC2, BLOC1S1, BNIP2, BOD1L1, BPHL, BRAF, BRSK2, BSDC1, BTN3A3, C12orf57, C3orf38, C8orf33, CA12, CA5B, CAB39, CACHD1, CACNA1G, CACNA2D4, CADM3, CAMKK2, CAMSAP2, CAPRIN2, CARD11, CARD6, CARMIL1, CARS1, CARS2, CASP1, CASP9, CBR1, CBX3, CBX5, CBY1, CCDC170, CCDC43, CCDC69, CCDC78, CCL15, CCL20, CCND3, CD209, CD24, CD244, CD248, CD28, CD2AP, CD33, CD59, CD86, CDA, CDC27, CDCA7L, CDH1, CDK5, CDKN2D, CDYL2, CEACAM4, CELF2, CEMIP, CENPT, CEP170, CEP55, CFAP410, CFAP68, CFH, CGGBP1, CHADL, CHP1, CHRNA1, CHTF8, CIAO2A, CIART, CIITA, CLCF1, CLCN5, CLCN6, CLDND1, CLEC12A, CLEC4M, CLSTN1, CNTROB, COL1A2, COL6A1, COLQ, COMMD2, COPS8, COPZ2, COX10, CPD, CPEB4, CPXM1, CRACD, CRCP, CREBZF, CREM, CRISPLD2, CRTC3, CRYBB1, CRYL1, CRYZL1, CSF1, CSNK1G1, CSNK1G3, CSNK2B, CSRNP2, CSTF2, CTNNB1, CTSF, CUL2, CYB561D2, CYP19A1, CYP27A1, CYP3A7, CYP4V2, CYTIP, DACT1, DBN1, DCBLD1, DCLK2, DDR1, DDX28, DDX31, DDX3Y, DDX51, DEF6, DENND2A, DGCR6, DHCR7, DHDDS, DHX34, DIAPH1, DIP2B, DIPK1A, DIRAS2, DLEU7, DLGAP1, DLGAP4, DMAC2, DNAAF1, DNAJC18, DNAJC19, DNASE1L1, DNPH1, DONSON, DPF2, DPYS, DRAP1, DTX1, DUS1L, DUS2, DUSP16, DYNC2H1, DYSF, E2F2, ECI1, EDN1, EED, EEFSEC, EFR3B, EID1, EIF1AD, EIF1AY, ELF5, ELFN1, ELMO1, ELMO2, ELOF1, EMC2, ENC1, ENY2, EPDR1, ERICH1, ERVFRD-1, ETFDH, EXD3, EXT1, F12, F8A1, FAF1, FAHD1, FAIM2, FAM124A, FAM13B, FAM186B, FAM3A, FAM47E-STBD1, FAM50B, FAM78A, FARP1, FARS2, FBXL3, FBXW8, FCGR2A, FCHO1, FGF2, FIG4, FIP1L1, FJX1, FKBP1B, FMO4, FNBP1L, FNDC3A, FOCAD, FOXD3, FOXK2, FRMD3, FRYL, FSTL1, FSTL3, FUBP1, FXN, FXR2, FYCO1, GAB2, GABARAPL1, GAK, GALNT10, GANAB, GCSAML, GDF11, GFER, GFPT2, GGCT, GINS3, GJA1, GK5, GLCE, GLIS3, GLP2R, GLRX5, GOLGA5, GPALPP1, GPAM, GPBAR1, GPCPD1, GPR153, GPR183, GRK5, GRPEL1, GSDMB, GSS, GSTM3, GSTO1, GTF2B, GTF2F2, GTF2H1, H4C11, H4C8, HAAO, HACD3, HASPIN, HAUS8, HBP1, HDAC11, HDGFL3, HEATR6, HECTD3, HIRA, HMBOX1, HMGN3, HMMR, HMOX2, HNRNPDL, HOXB5, HROB, HS3ST2, HSPA1B, HSPG2, HTATSF1, HTRA4, HUWE1, HYCC1, IER5L, IFI16, IFT172, IGF1R, IGF2BP3, IGFBP2, IL12B, IL19, IL1R2, IL1RAP, IL1RN, INHBA, INPP1, INTS3, INTS8, IPO8, IQCE, IRAK4, IRS1, ITGAM, ITPRIP, ITSN2, JAKMIP2, JCAD, JMJD7-PLA2G4B, KBTBD2, KCNA3, KCNQ3, KDM2A, KDM4C, KIF13A, KIF21B, KIF26A, KIF3C, KIFC2, KLC4, KLF10, KLF6, KLF9, KLHL22, KLHL6, KNOP1, LAGE3, LARS2, LCP1, LDAF1, LDLR, LEPROT, LILRA3, LLGL1, LLPH, LMF2, LMNA, LONRF1, LRFN4, LRP6, LRRC56, LRTOMT, LSM2, LTC4S, MAD2L2, MAF, MAGED1, MAK16, MAMLD1, MANSC1, MAP1LC3B, MAP1LC3C, MAP2K3, MAP3K4, MAP3K6, MAPK14, MAPK3, MARVELD3, MBTPS2, MCEMP1, MCF2L, MCM7, MCM9, MECP2, MED13, MED28, MED7, MEGF6, MEIS2, MESD, METTL9, MFAP3, MGAT1, MGAT4B, MICOS13, MKKS, MKLN1, MLST8, MMP8, MPHOSPH6, MPND, MPP1, MRC1, MRM1, MRPL13, MRPL16, MRPS10, MRPS27, MRPS30, MRPS5, MRRF, MSANTD3-TMEFF1, MSI2, MTO1, MTPN, MTRES1, MVD, MYCBP, MYO10, N4BP2, N4BP3, NAALAD2, NAF1, NAGK, NAGLU, NANP, NAPB, NBPF10, NBPF11, NBPF14, NBPF15, NBPF9, NCAPH2, NCF2, NDFIP1, NDRG1, NDUFA10, NDUFB8, NDUFS3, NDUFS7, NDUFS8, NEBL, NEK6, NEMF, NETO2, NFATC2, NFXL1, NIPA1, NMRK1, NOTCH3, NOX1, NPAS2, NPM2, NR1D1, NRCAM, NRP1, NSUN7, NT5C, NT5C3A, NUDCD1, NUDCD3, NUDT14, NUDT7, NUFIP1, NUMBL, NUP107, NUP85, ODF2L, OGFOD1, OGFOD3, OPA1, OSBPL3, OSBPL5, OSBPL8, OSGEPL1, OSGIN2, OXER1, P2RY11, P3H1, PABIR2, PABPC1L, PACS1, PADI2, PAGR1, PAQR4, PAQR8, PARL, PATL2, PCDH12, PCDH18, PDIA5, PDK1, PEX3, PFKFB4, PGAP2, PGGHG, PGPEP1, PHF20, PHF20L1, PHIP, PIGG, PIGL, PIK3CA, PIK3R2, PIK3R6, PKIA, PKIG, PLEKHA2, PLEKHJ1, PLOD2, PLPP6, PLVAP, PLXDC2, PLXNA3, PMF1, PMVK, PNMA6A, PNMA8B, PNPLA2, PODNL1, POLE4, POLH, POLR2D, POLR3D, POP5, PPA2, PPCDC, PPIL1, PPIL4, PPIL6, PPM1B, PPM1N, PPOX, PPP1R9B, PPP2R1A, PPP3CC, PPP4R4, PPP6R3, PRADC1, PRCP, PRDM1, PRKAB2, PRKCB, PRKN, PRKRA, PRMT6, PROC, PRPF19, PRPF6, PRRX1, PRUNE1, PSEN2, PTDSS1, PTEN, PTGR2, PTGS2, PTPN11, PTPN22, PTPN6, PTPRE, PTRHD1, PWWP2A, PXN, PXYLP1, PYGB, PYROXD1, QTRT1, RAB30, RAB31, RAB32, RAB37, RAB5B, RAB5C, RABGAP1L, RABGEF1, RABL2B, RAD50, RAI14, RARRES1, RASSF8, RBFA, RBMS1, RBMS2, RBMXL1, RBP4, RCOR1, RCOR3, RCSD1, RECQL, RENBP, RERE, RGP1, RGS1, RGS20, RHBDL1, RHOH, RHPN1, RIC8B, RICTOR, RILPL1, RIN1, RINL, RIPOR1, RITA1, RNASEH2B, RNF216, RNF41, RNF7, RNGTT, RNH1, ROCK1, RORA, RPL22L1, RPL4, RPL7L1, RPN1, RPRD2, RPS2, RPS4Y1, RRN3, RRP1, RRP1B, RRP8, RSF1, RSPRY1, RTF1, RTL5, RTL8A, RTTN, RUNX2, SANBR, SARNP, SAXO6, SBK1, SCARF1, SCFD2, SCN1B, SCRT2, SDC3, SDR39U1, SEC13, SEC31A, SEC31B, SELENOK, SENP8, SERPINE1, SF3B5, SFXN2, SH2B2, SH2B3, SH3GL1, SHB, SHROOM3, SIN3B, SLAMF6, SLBP, SLC10A3, SLC15A1, SLC15A3, SLC17A9, SLC25A20, SLC25A30, SLC25A33, SLC25A34, SLC29A4, SLC2A5, SLC2A8, SLC35B3, SLC35E1, SLC35F6, SLC35H1, SLC36A1, SLC38A12, SLC38A5, SLC39A13, SLC39A6, SLC46A1, SLC49A4, SLC6A8, SLC71A1, SLC7A6, SLC9A7, SLMAP, SMAD6, SMARCA5, SMARCD3, SMIM30, SMPD4, SNAP29, SNRNP35, SNRPB2, SNRPC, SNX14, SOD1, SOS1, SOS2, SP3, SPAG7, SPAG8, SPART, SPATA12, SPATA18, SPATA24, SPATA9, SPECC1L, SPEG, SPOPL, SPRY4, SPRYD7, SRCIN1, SRD5A1, SRPRB, SSBP1, ST3GAL6, STAC, STAC2, STARD3NL, STARD7, STK17B, STK32C, STK4, STT3B, STX3, SUB1, SUFU, SUMO1, SUOX, SURF6, SV2B, SVBP, SVOP, SYNE1, SYPL2, SZRD1, TAB1, TADA2B, TAF2, TAF5L, TAFA2, TAOK1, TAPT1, TARBP1, TARS3, TASL, TASP1, TATDN2, TAX1BP1, TBC1D12, TBC1D2, TBC1D23, TBC1D24, TBKBP1, TBL2, TBX20, TBX3, TBX6, TCF7L2, TCP11L1, TDG, TECPR2, TENT4A, TENT4B, TESK1, TET2, TFEB, TFR2, TGFBR3L, TGFBRAP1, TGIF1, TGIF2, TGM2, THAP4, THBD, THNSL1, TIGD5, TIMM22, TIMM8B, TIPE3, TLE6, TM2D2, TM2D3, TMBIM6, TMCC1, TMEM120A, TMEM147, TMEM164, TMEM167B, TMEM175, TMEM214, TMEM221, TMEM236, TMEM237, TMEM254, TMEM38A, TMEM67, TMEM70, TMEM97, TMF1, TMOD2, TMPRSS4, TNFRSF21, TNFSF14, TOLLIP, TOM1L2, TOMM40L, TOMM70, TONSL, TOP6BL, TOPORS, TOR1B, TP53INP1, TPRA1, TRAF3IP2, TRAP1, TRAPPC11, TRAPPC6A, TRIM21, TRIM27, TRIM54, TRIM65, TRMT44, TRPM1, TRPM8, TSGA10, TSNARE1, TSPAN11, TSPAN15, TSPYL2, TSR2, TTC13, TTC39C, TTI2, TTLL11, TUBA1B, TUBB1, TUBB2A, TUBGCP6, TULP4, TXN2, TXNDC12, TXNRD3, TYW2, UAP1L1, UBE4A, UBTD1, UQCC2, UROD, USP36, USP47, USP9Y, UXT, VAV2, VAV3, VMAC, VPS41, VPS8, VPS9D1, WDFY3, WDFY4, WDPCP, WDR54, WDR6, WDR70, WDR73, WDR82, WFDC1, WNK1, WNT2B, WWOX, WWTR1, XKR8, XPA, XRCC5, YIPF2, ZBTB11, ZBTB14, ZBTB38, ZBTB48, ZBTB7A, ZC3H15, ZCCHC14, ZCRB1, ZDBF2, ZDHHC14, ZDHHC2, ZDHHC8, ZFP2, ZFP62, ZFP82, ZFPL1, ZMAT1, ZMIZ1, ZMYM2, ZMYM4, ZMYND8, ZNF101, ZNF106, ZNF18, ZNF22, ZNF23, ZNF264, ZNF277, ZNF280B, ZNF316, ZNF324, ZNF324B, ZNF335, ZNF354B, ZNF398, ZNF443, ZNF493, ZNF503, ZNF514, ZNF519, ZNF526, ZNF543, ZNF549, ZNF552, ZNF566, ZNF569, ZNF575, ZNF583, ZNF622, ZNF629, ZNF638, ZNF697, ZNF777, ZNF79, ZNF805, ZNF821, ZNF85, ZNG1B, ZRANB2, ZSWIM6, ZXDC, ZYX

Column: mmc2.xlsx-Fig_5A_Genes_on_XY_Chromosomes-SYMBOL
Genes (29): CA5B, CLCN5, CSTF2, DDX3Y, DNASE1L1, EIF1AY, F8A1, FAM3A, HUWE1, MAGED1, MAMLD1, MBTPS2, MECP2, MPP1, NOX1, PLXNA3, PNMA6A, RENBP, RPS4Y1, RTL5, RTL8A, SLC10A3, SLC6A8, SLC9A7, TMEM164, TSPYL2, TSR2, USP9Y, UXT
